Paper: PMC5736872 (part 4 of 5)
Gene lists read by software from the paper's tables and supplementary files (Rummagene). Names were converted to human gene symbols, whatever the organism studied; row order is not kept.

Column: Table2.XLS-Dif_Gene_HanPPvsDorset-Unnamed_25
Caption: (Table S1), and 1,280 genes were differentially expressed in the Han ++ group (Table **S2**)  Click here for additional data file
Genes (1127): A4GALT, ABCA9, ABCG1, ABCG4, ABCG8, ABHD17C, ABRACL, ACAD9, ACCSL, ACOD1, ACOT7, ACSM1, ACSM3, ACTC1, ACTG2, ACTL7B, ADAD1, ADAM28, ADAMDEC1, ADAMTS16, ADAMTS4, ADAMTS6, ADAMTS8, ADAMTS9, ADGB, ADGRB1, ADGRB3, ADGRE3, ADGRF1, ADRA2C, ADRB3, AGBL2, AGO2, AGR2, AGR3, AGTR1, AHCY, AHSG, AK7, AK9, ALDOB, ALKAL2, ALPI, ALX1, AMHR2, AMMECR1, ANKFN1, ANKRD1, ANKRD65, ANKRD66, ANLN, ANO9, ANXA8, AP1M2, APOBEC4, AQP4, AQP5, AQP9, ARAF, ARC, AREG, ARFGEF3, ARHGAP15, ARHGEF16, ARHGEF37, ARL16, ARL5C, ARMC3, ART3, ART5, ASB14, ASB9, ASGR2, ASIP, ASTL, ASZ1, ATAD3A, ATF7IP2, ATG9B, ATP1B3, ATP2B2, ATP2B3, ATP2C2, ATP6V0A4, ATP6V1C2, ATP6V1G2, AVIL, AVPR1A, AZGP1, B3GALT5, B3GNT2, B3GNT4, BAIAP3, BAZ1A, BCAS1, BCL2L14, BDKRB2, BHMT, BHMT2, BLNK, BORCS8-MEF2B, BPIFB1, BRINP2, BRINP3, BST1, BST2, BTC, BTN1A1, BTN2A1, BTN3A3, C10orf67, C11orf16, C11orf87, C17orf58, C1QA, C1QC, C1orf87, C22orf23, C3AR1, C4BPB, C4orf33, C5, C6, C6orf118, C7, C9orf152, CA5A, CA8, CACNG4, CALB2, CALCB, CALML4, CAPN11, CAPN6, CAPS, CAPS2, CAPSL, CASQ2, CATIP, CATSPERG, CBARP, CBLN2, CCDC13, CCDC136, CCDC154, CCDC180, CCDC181, CCDC190, CCDC33, CCDC39, CCDC40, CCDC60, CCDC78, CCDC81, CCL4, CCL5, CCL8, CCNA1, CCND1, CCR1, CCR5, CCR7, CD101, CD180, CD19, CD1A, CD2, CD200, CD24, CD320, CD36, CD40, CD46, CD74, CD79A, CD83, CD86, CDC20B, CDC6, CDCP1, CDH10, CDH12, CDH23, CDH6, CDH9, CDHR3, CDHR4, CDHR5, CDK15, CDKL1, CELA1, CELSR1, CELSR2, CEMIP, CEP55, CERKL, CFAP100, CFAP107, CFAP141, CFAP144, CFAP161, CFAP184, CFAP206, CFAP210, CFAP251, CFAP263, CFAP276, CFAP43, CFAP44, CFAP45, CFAP46, CFAP47, CFAP52, CFAP54, CFAP57, CFAP58, CFAP61, CFAP65, CFAP73, CFAP74, CFAP77, CFAP95, CFI, CHCHD6, CHGB, CHRDL2, CHRND, CHST15, CIBAR2, CIDEB, CIITA, CIMAP1B, CIMAP3, CIMIP5, CITED1, CLCA1, CLCA2, CLDN3, CLDN7, CLDN8, CLEC10A, CLEC12A, CLEC1B, CLEC2D, CLEC4F, CLEC6A, CLGN, CLSTN2, CLSTN3, CLVS2, CLXN, CNMD, CNN1, CNTN4, CNTNAP3, CNTNAP4, CNTRL, COL11A1, COL24A1, COL27A1, COL28A1, COL4A1, CORO2A, COXFA4L3, CP, CPA4, CPB2, CPNE7, CPXM2, CRABP2, CRACD, CRACDL, CRB1, CREG2, CRELD2, CSRP3, CST9L, CTF1, CTH, CTHRC1, CTLA4, CWH43, CX3CR1, CXCL10, CXCL11, CXCL13, CXCL14, CXCL17, CXCL8, CXCL9, CYCS, CYGB, CYP11A1, CYP19A1, CYP2J2, CYP4B1, DAW1, DCC, DCDC1, DCDC2, DCDC2B, DCHS2, DCLK3, DCUN1D2, DEPDC7, DES, DEUP1, DGKI, DIAPH3, DKK2, DLEC1, DMGDH, DNAAF1, DNAAF11, DNAAF19, DNAAF6, DNAH1, DNAH10, DNAH12, DNAH2, DNAH3, DNAH5, DNAH6, DNAH7, DNAH9, DNAI1, DNAI2, DNAI3, DNAI4, DNAJA4, DNAJB13, DNAJC5B, DNALI1, DPP10, DPY19L2, DRC1, DRC11, DRC12, DRC2, DRC3, DRC5, DRC7, DRC9, DSC2, DSG2, DSP, DTHD1, DUOX1, DUSP26, DUSP5, DYDC2, DYNLT5, ECEL1, ECT2L, EDIL3, EDN2, EFCAB12, EFCAB6, EFHB, EFHC1, EGFL6, EGLN3, EHF, EIF2AK2, EIF2S2, ELAPOR1, ELAPOR2, ELAVL2, ELAVL3, ELFN2, ENC1, ENKUR, ENO2, ENO4, ENPP3, ENTPD3, EPCAM, EPHB1, EPOP, EPPIN, EPPIN-WFDC6, EPS8L1, EPSTI1, EQTN, EREG, ERICH2, ERICH3, ERVW-1, ESM1, ESPN, ESRP1, ESYT3, EVPL, EXD3, EXO1, F2, F2RL1, F2RL2, FABP5, FADS6, FAM167A, FAM174B, FAM180A, FAM216B, FAM227A, FAM3B, FAM3D, FAM81A, FAM81B, FANK1, FAR2, FAT2, FAU, FBXO15, FCER2, FCGR1A, FDXR, FFAR4, FGF12, FGFR2, FGG, FHAD1, FHL5, FHOD3, FLACC1, FLNC, FNDC3A, FOSL1, FOXA2, FOXR1, FOXRED2, FRK, FRMPD2, FRRS1, FRZB, FSTL3, FSTL5, FYB2, FZD7, GABRA2, GADD45B, GALNT13, GALNT17, GALNT6, GAS2L2, GATA5, GBP1, GBP4, GBP5, GBP6, GCNT7, GDF1, GFPT2, GJB7, GLB1L3, GLDN, GMNC, GNA14, GNG4, GNGT1, GPLD1, GPNMB, GPR160, GPR183, GPR65, GPRC5A, GPRIN3, GPT2, GPX2, GRAMD1B, GRAMD2A, GRHL1, GRIA1, GRIA4, GRIP1, GRIP2, GSTA1, GSTM1, GYS2, GZMH, HAP1, HBEGF, HCAR3, HCK, HCN1, HERC6, HEY2, HHATL, HIF1A, HIGD1A, HK2, HKDC1, HLA-A, HLA-DOA, HLA-DQB1, HLA-DRA, HMCN2, HNF1B, HOATZ, HOGA1, HOMER1, HOPX, HOXA2, HOXB5, HOXB8, HOXB9, HOXD9, HP, HPN, HPRT1, HSD11B2, HSD17B11, HSD3B1, HSF4, HTR1B, IBSP, IDO1, IFI16, IFI44, IFI44L, IFI6, IFIT1, IGF2BP3, IGFBP1, IGFN1, IGSF5, IL10, IL13RA2, IL1B, IL1RN, IL33R, IL6, INHBA, INKA2, INSRR, IQGAP3, IQUB, IRF7, ISG15, ISL1, ITGA10, ITGA2, ITGA5, ITGB8, ITLN2, ITPK1, ITPRID1, IVNS1ABP, IZUMO4, JCHAIN, JHY, JPH1, JPH4, KATNAL2, KCNAB1, KCNE3, KCNE4, KCNG1, KCNH3, KCNIP3, KCNIP4, KCNJ8, KCNK12, KCNRG, KIF11, KIF12, KIF17, KIF19, KIF21B, KIF5C, KIF6, KLF5, KLHL14, KLHL33, KLHL38, KLK7, KNG1, KNTC1, KPNA2, KPNA7, KREMEN1, KRT16, KRT17, KRT18, KRT222, KRT24, KRT27, KRT5, KRT6C, KRT8, KRT80, KYNU, LAD1, LARGE2, LCA5L, LCNL1, LDB3, LDHA, LDLRAD1, LGR5, LHB, LHCGR, LHX8, LINGO1, LIPC, LIX1, LMNTD1, LOXL4, LPP, LRCOL1, LRGUK, LRP1B, LRP2, LRP4, LRP8, LRRC10B, LRRC23, LRRC34, LRRC36, LRRC43, LRRC46, LRRC4B, LRRC56, LRRC7, LRRC71, LRRC72, LRRC74A, LRRIQ1, LTF, LXN, LY75, LY9, LYN, LYNX1, LYZ, MAK, MAMDC2, MAOB, MAP3K19, MAP3K7CL, MAP7, MAP7D2, MAPK15, MATN3, MCIDAS, MCOLN2, MEI1, MELK, MELTF, MEOX2, MEPE, METRNL, MFSD6L, MGARP, MILR1, MKI67, MKX, MME, MMP1, MMP27, MMP7, MNMIP1, MORN2, MORN3, MORN5, MOXD1, MPV17L2, MRO, MSLN, MSMB, MT1E, MT2A, MTCL1, MTFP1, MTHFD1L, MUC12, MUC20, MUC3A, MUC4, MX1, MXRA8, MYB, MYBPC1, MYH14, MYL10, MYO5C, MYO7A, MYOM1, MYOM3, MYPN, MZB1, NACC2, NBEAL1, NCF1, NCF4, NCS1, NDST4, NDUFA5, NEK11, NEK5, NETO1, NETO2, NIP7, NKAIN1, NLGN1, NME5, NME9, NNAT, NOD2, NOL4, NOS1AP, NOTUM, NPL, NPTX2, NPVF, NR0B2, NR4A3, NR5A2, NSUN7, NT5C, NT5E, NTRK1, NTRK3, NTS, NUGGC, NWD1, NXPE2, OAS3, ODAD3, ODAD4, ODAM, OLFM2, OOEP, OR10H4, OSM, OTOA, OVGP1, OXT, P2RX2, P2RX6, P2RY13, PACRG, PADI6, PAGE4, PAMR1, PAPPA, PARP14, PARP8, PAX2, PAX8, PBX4, PCBD1, PCBP3, PCDH11X, PCDH17, PCDH20, PCDHGA7, PCNX2, PCP4, PCSK1, PDE3B, PDE4C, PDE6C, PDXK, PDZD4, PDZK1, PDZK1IP1, PEBP4, PERP, PGAP1, PGBD5, PHACTR3, PI15, PIF1, PIK3AP1, PIK3C2G, PINLYP, PIR, PKHD1, PKIA, PKIB, PLA2G10, PLA2G1B, PLA2G4F, PLA2R1, PLAAT3, PLAC8, PLCH1, PLD5, PLEK2, PLEKHA7, PLEKHB1, PLEKHD1, PLEKHG7, PLEKHS1, PLIN2, PLIN4, PLPPR5, PLS1, PLXNA4, PMEL, PNCK, PNLDC1, PNMT, POF1B, PON3, POP1, POPDC1, POPDC2, POSTN, PPA1, PPARGC1A, PPARGC1B, PPIL6, PPP1R3B, PPP1R42, PPP2R2B, PRG3, PRKAA2, PRKX, PRPH, PRR15L, PRR29, PRRG4, PRSS56, PRUNE2, PSMB9, PSPH, PTCHD1, PTDSS2, PTGFR, PTGIS, PTGS1, PTGS2, PTHLH, PTPN3, PTPN5, PTPRE, PTPRH, PTPRN, PTPRZ1, PTX3, QPCT, RAD51AP1, RARRES1, RASAL1, RASEF, RASSF6, RBBP8, RBM47, RBPJL, RCAN1, REEP1, REG4, RELL2, REPS2, RFLNB, RGS1, RGS18, RGS7BP, RGSL1, RHBDL2, RHCG, RHO, RIBC1, RIBC2, RIGI, RIIAD1, RIMS2, RIPK4, RIPOR3, RNASE12, RNASE6, RND2, RNF128, RNF183, ROPN1B, ROPN1L, RP1, RPL39, RPLP1, RPS3A, RPS4X, RPS6, RRM2, RSAD2, RSPH1, RSPH4A, RSPH6A, RTN1, RTN4RL2, RUFY1, RXFP4, RYR3, S100A1, S100A11, S100A2, SAA1, SALL3, SAMD15, SAPCD1, SAXO1, SAXO2, SAXO4, SBSN, SCARB1, SCG2, SCGN, SDF2L1, SDK1, SDR16C5, SDS, SEC16B, SEL1L3, SELL, SELP, SEMA3A, SEMA4A, SEMA7A, SENP6, SERPINA1, SERPINA12, SERPINA5, SERPINB13, SERPINE1, SERPINI2, SETMAR, SGSM1, SH2D5, SH3BGRL2, SHANK2, SHCBP1, SHCBP1L, SHOC1, SIGLEC1, SKA3, SLAMF7, SLAMF8, SLC11A2, SLC16A11, SLC16A12, SLC16A7, SLC22A3, SLC25A5, SLC26A2, SLC26A3, SLC27A6, SLC28A3, SLC2A1, SLC34A2, SLC39A8, SLC44A4, SLC47A1, SLC47A2, SLC5A1, SLC60A1, SLC6A15, SLC6A9, SLC7A3, SLC7A5, SLC7A8, SLC9B2, SLCO4A1, SLITRK3, SLPI, SMOC2, SMPDL3B, SNTN, SNX10, SOCS3, SORCS3, SOSTDC1, SOWAHA, SOX11, SPA17, SPAG17, SPAG6, SPAG8, SPATA17, SPATA18, SPATS1, SPDEF, SPEF2, SPG21, SPMIP6, SPP1, SPTSSB, SSTR2, ST6GAL2, STAR, STAT4, STEAP1, STEAP4, STK33, STMN4, STMND1, STX11, SUSD1, SV2B, SV2C, SYN1, SYNC, SYT13, SYT5, TAC3, TACR1, TAP1, TAT, TBATA, TC2N, TCP11X1, TDRKH, TEAD4, TEKT1, TEKT4, TEX26, TF, TFCP2L1, TFF2, TFF3, TFPI, TFR2, TGFBI, TGM3, THBS4, TIAM2, TIGD6, TIGIT, TIMELESS, TIMP1, TKTL1, TLDC2, TLR10, TLR5, TLR7, TM4SF4, TM7SF2, TM9SF2, TMC5, TMED9, TMEM106C, TMEM125, TMEM132A, TMEM144, TMEM154, TMEM156, TMEM163, TMEM171, TMEM177, TMEM18, TMEM200A, TMEM212, TMEM37, TMEM52, TMEM52B, TNC, TNFAIP6, TNFRSF12A, TNFRSF13C, TNFRSF6B, TNFSF10, TNFSF11, TNNT1, TNS4, TOGARAM2, TOX, TP73, TPD52L1, TRIM6, TRPM8, TSKS, TSNAXIP1, TSPAN1, TSPAN12, TSPAN15, TSPAN19, TTC16, TTC21A, TTC23L, TTC29, TTC34, TTLL6, TTLL9, TUBA1C, TUBB3, TUBB4B, UBD, UBE2C, UBE2U, UBXN10, UCHL3, UGT1A10, UNC79, UPK3BL1, UPP1, VEGFA, VEPH1, VILL, VN1R4, VNN2, VSIG8, VWA3A, VWA3B, VWA5B1, VWA7, VWCE, WDFY4, WDR49, WDR93, WFDC2, WFS1, WIF1, WNT10B, WNT16, XK, XPR1, ZBBX, ZFP37, ZMYND10, ZMYND12, ZNF134, ZNF175, ZNF474, ZNF778, ZNF865, ZP3, ZSWIM2

Column: Table1.XLS-Dif_Gene_HanBBvsDoeset-GeneID; Table1.XLS-Dif_Gene_HanBBvsDoeset-Unnamed_18
Caption: Han BB vs. Dorset and the Han BB vs. Han ++ pairwise groups (Tables **S1**)  Click here for additional data file
Genes (1840): AAMDC, AAMP, ABCB4, ABCD3, ABCE1, ABCG1, ABCG4, ABHD17C, ABHD4, ABI3, ABI3BP, ACAN, ACCS, ACOT7, ACP5, ACRBP, ACSBG1, ACSL3, ACSL4, ACTA1, ACTC1, ACTG2, ACTL6B, ADA, ADA2, ADAD2, ADAM12, ADAM20, ADAM22, ADAM23, ADAM28, ADAMTS14, ADAMTS16, ADAMTS19, ADAMTS20, ADAMTS4, ADAMTS6, ADAP2, ADCK1, ADGB, ADGRB1, ADGRE1, ADGRF1, ADGRV1, ADM5, ADORA3, ADRA1A, ADRA1B, ADRA2A, AGAP2, AGBL2, AGO2, AGR2, AGR3, AGTR2, AGTRAP, AIF1, AK7, AK9, AKAP14, AKAP17A, AKAP6, AKNA, AKR1C3, ALKBH6, ALKBH7, ALX1, AMDHD2, AMIGO2, ANGPT2, ANGPTL1, ANGPTL4, ANKFN1, ANKH, ANKRD34A, ANKRD37, ANKRD6, ANKRD65, ANKS4B, ANLN, ANO9, ANXA13, AOAH, AP1M2, AP1S1, APOA2, APOBEC4, APOBR, AQP11, AQP4, AQP5, AQP8, AR, ARC, AREG, ARFGEF3, ARHGAP30, ARHGAP45, ARHGAP9, ARHGDIA, ARHGDIB, ARHGEF16, ARHGEF18, ARL11, ARL14EPL, ARL16, ARL2, ARL4C, ARL4D, ARMC3, ARPC1B, ARPC3, ARSA, ARSD, ASB9, ASGR1, ASGR2, ASPHD1, ASRGL1, ASS1, ATF3, ATF5, ATG13, ATOX1, ATP13A2, ATP2B2, ATP2B3, ATP2C2, ATP5F1D, ATP5MC2, ATP5ME, ATP6V0A1, ATP6V0B, ATP6V0D2, ATP6V1B1, ATP6V1C2, ATP6V1F, ATP6V1G2, ATXN7L2, AVIL, AVPI1, AXDND1, B3GALT4, B3GALT5, B3GNT4, B3GNT7, B4GALT4, BAD, BATF, BAX, BBOX1, BCHE, BCL2L11, BCL2L14, BCL2L15, BCL7A, BCL7C, BDKRB2, BEST1, BFSP1, BFSP2, BHLHE41, BHMT2, BIN2, BLM, BLOC1S1, BLVRB, BMF, BMP7, BMS1, BMX, BOLA2B, BORCS8, BPI, BPIFB1, BRAT1, BRF1, BST1, BTK, BYSL, C1QA, C1QB, C1QC, C2CD4A, C5, C5AR1, C5AR2, CA1, CA5A, CA8, CAB39L, CACFD1, CACNA1G, CACNA2D3, CADM4, CALCOCO1, CAND1, CAPG, CAPN11, CAPN3, CAPN6, CAPN8, CAPS, CAPS2, CAPSL, CARD9, CARHSP1, CAV2, CBLN4, CBR3, CBX7, CCDC12, CCDC121, CCDC13, CCDC136, CCDC146, CCDC154, CCDC158, CCDC167, CCDC30, CCDC38, CCDC39, CCDC40, CCDC60, CCDC61, CCDC73, CCDC78, CCDC8, CCDC80, CCDC81, CCDC97, CCKBR, CCL23, CCL26, CCL8, CCN5, CCNA1, CCNB1IP1, CCND1, CCR3, CCT5, CCT6A, CD14, CD180, CD2BP2, CD300A, CD300E, CD300LG, CD37, CD52, CD53, CD68, CD83, CD84, CDA, CDC16, CDC20B, CDC42EP4, CDH1, CDH12, CDH19, CDH23, CDHR3, CDHR4, CDHR5, CDK15, CDK17, CDK5, CDKL1, CDKN1A, CDKN1C, CDO1, CDON, CDSN, CEBPA, CELF4, CELSR1, CEP76, CERKL, CFAP100, CFAP144, CFAP184, CFAP210, CFAP251, CFAP263, CFAP43, CFAP44, CFAP45, CFAP46, CFAP52, CFAP53, CFAP57, CFAP58, CFAP65, CFAP73, CFAP74, CFB, CFD, CFL2, CFTR, CHCHD5, CHL1, CHODL, CHP2, CHRD, CHRDL1, CHRDL2, CHRM2, CHRM3, CHRNA2, CHRNA6, CHRND, CIBAR2, CIDEA, CILP, CIMAP1B, CIRBP, CKB, CLCNKA, CLDN2, CLDN3, CLDN7, CLDND2, CLEC11A, CLEC2B, CLEC4A, CLEC4D, CLEC4E, CLEC4F, CLEC7A, CLGN, CLIP4, CLVS2, CLXN, CMKLR1, CMKLR2, CMTM3, CNDP2, CNGA3, CNKSR2, CNMD, CNOT12, CNR1, CNTN1, CNTN4, CNTNAP3, CNTNAP4, COL10A1, COL11A2, COL25A1, COL4A5, COL6A6, COL8A2, COL9A2, COMMD4, COMMD9, COMTD1, CORO1A, CORO1B, CORO2A, CORO7, COTL1, COXFA4L2, CP, CPA4, CPB2, CPM, CPNE4, CPNE7, CPOX, CPPED1, CR2, CRABP1, CRABP2, CRACDL, CRB2, CREB3L3, CREG1, CREG2, CRISP2, CRISP3, CRISPLD1, CRLF1, CRY1, CRYAB, CRYBB1, CRYM, CSDC2, CSF2RA, CSF2RB, CSF3R, CSN1S1, CSRP3, CST6, CSTB, CTDSP1, CTF1, CTH, CTHRC1, CTLA4, CTNNAL1, CTNNBIP1, CTRB1, CTSA, CTSB, CTSC, CTSH, CTSS, CWH43, CXCL10, CXCL11, CXCL12, CXCL14, CYB561, CYBB, CYGB, CYSTM1, CYTH4, DACH2, DAW1, DBT, DCC, DCDC1, DCDC2, DCDC2B, DCLK3, DCSTAMP, DECR2, DENND1C, DENND2D, DES, DEUP1, DGKK, DHCR7, DHRS9, DHRSX, DHX15, DHX34, DIO3, DIPK1B, DKKL1, DLK1, DMGDH, DMRT2, DNAAF1, DNAAF11, DNAH1, DNAH10, DNAH12, DNAH2, DNAH3, DNAH5, DNAH6, DNAH7, DNAH9, DNAI1, DNAI2, DNAI3, DNAI4, DNAJA1, DNAJA4, DNAJB11, DNAJB13, DNAJB5, DNAJC30, DNAJC4, DNAJC5B, DNAJC6, DNAL4, DNALI1, DNASE1, DNASE2, DNM1L, DOK2, DOK3, DOK6, DPEP1, DPM2, DPM3, DPP10, DPY19L2, DPYSL4, DRC1, DRC12, DRC2, DRC3, DRC5, DRC7, DRC9, DSC2, DSG2, DSP, DTHD1, DUOX1, DUSP26, DYDC2, DYNC2H1, DYNC2LI1, DYNLRB1, DYNLT5, DYRK1B, E2F6, EBF2, EBI3, ECT2L, EDN1, EDN2, EFCAB12, EFCAB6, EFEMP1, EFHB, EFHC1, EFHC2, EFHD2, EFS, EGFL6, EGFL7, EHF, EIF2AK2, EIF3G, EIF4EBP1, ELANE, ELAPOR1, ELAPOR2, ELFN2, ELN, ELOF1, EMC10, EMID1, EML1, EML2, ENDOD1, ENKUR, ENO2, ENPEP, ENPP3, ENSA, ENTPD3, ENTREP1, EPCAM, EPHA3, EPHB1, EPN1, EPPIN, EPPK1, ERBB3, ERBB4, EREG, ERF, ERICH2, ERLIN1, ESR1, ESRP1, ESRP2, ESRRG, ESS2, ESYT3, ETFB, ETV2, EVA1B, EVI2B, EXD1, EXD3, EXO1, EYA4, F2RL2, F5, FABP4, FABP5, FABP7, FADD, FADS6, FAH, FAM110D, FAM167A, FAM171A2, FAM180B, FAM184A, FAM199X, FAM20A, FAM3B, FAM3D, FAM47E, FAM53B, FAM81B, FANK1, FAT2, FAT3, FATE1, FAU, FBN1, FBP1, FBRS, FBXL19, FBXO46, FBXW10, FCER1A, FCER1G, FCGR1A, FCGR2B, FCGRT, FCRL5, FCRLB, FDPS, FECH, FERMT2, FERMT3, FES, FFAR4, FGD2, FGD3, FGD4, FGF7, FGFR2, FGL1, FHAD1, FICD, FIZ1, FLACC1, FLNC, FLT4, FMNL1, FMO2, FMOD, FOLR2, FOSL1, FOXA2, FOXJ1, FOXK1, FOXO4, FOXO6, FOXR1, FRG1, FRMD6, FRMD7, FRMPD2, FSTL5, FTH1, FTL, FURIN, FUT3, FXYD1, FXYD5, FYB1, FZD5, GAB2, GABRA2, GALNS, GALNT14, GALNT17, GAPT, GAS1, GAS2L2, GATD1, GBP5, GCG, GCLM, GCNT7, GEMIN5, GFPT2, GGN, GGT5, GIMAP6, GIPC1, GJA4, GLB1L3, GLDN, GLRX, GM2A, GMFG, GMIP, GMNC, GMPPB, GNAO1, GNG4, GNG7, GNG8, GNL3, GNMT, GNPDA1, GNPNAT1, GOT1, GPLD1, GPNMB, GPR132, GPR139, GPR176, GPR18, GPR22, GPR35, GPR83, GPSM2, GPX1, GPX2, GRAMD1B, GRAMD1C, GRHL2, GRIA1, GRID1, GRIK2, GRIN2D, GRIN3A, GRIP1, GRM7, GRM8, GRN, GSDMD, GSTA1, GYPC, GZMK, GZMM, HAAO, HAP1, HCFC1R1, HCFC2, HCK, HCLS1, HCN1, HCST, HDAC11, HDC, HEATR3, HEATR4, HECW2, HEPACAM, HERC6, HEY1, HHIPL1, HIF1A, HIGD1A, HIGD1B, HIPK3, HK3, HKDC1, HMCN2, HMGA1, HMGB3, HMGCR, HMGCS1, HMOX1, HMOX2, HNF1B, HOMER1, HOXA2, HOXA3, HOXA4, HOXA5, HOXA6, HOXB5, HOXB6, HOXC4, HOXC9, HOXD10, HOXD11, HOXD9, HP, HPCA, HPCAL1, HPGD, HPN, HRH1, HS1BP3, HS3ST2, HS3ST5, HSD3B1, HSF4, HSPA12A, HSPA4, HSPA4L, HSPA6, HSPA8, HSPB8, HSPD1, HSPH1, HTR7, HTRA3, HYDIN, ID3, IDI1, IDO1, IER5L, IFI30, IFIT1, IGF1, IGFBP3, IGFN1, IGLON5, IGSF1, IGSF10, IGSF5, IGSF6, IKZF1, IL16, IL17RB, IL1R2, IL1RN, IL2RA, IL33R, IL6, INF2, INO80B, INO80E, INSRR, INTS2, IQUB, IRF5, IRF7, IRF8, IRGQ, IRX3, ISLR2, ISOC1, ITGA1, ITGA10, ITGA11, ITGAM, ITGAX, ITGB1, ITGB1BP2, ITGB2, ITPR1, ITPRID1, IVD, IZUMO1R, JAKMIP2, JAML, JCHAIN, JMJD4, KATNAL2, KBTBD6, KCNA4, KCNB1, KCND3, KCNH3, KCNIP3, KCNQ4, KCNRG, KCNT1, KCTD1, KCTD10, KCTD12, KCTD17, KEL, KERA, KIAA1755, KIF12, KIF17, KIF19, KIF6, KIF9, KLB, KLF10, KLF13, KLF5, KLHDC8A, KLHL14, KLHL23, KLHL33, KLHL6, KMO, KPNA2, KREMEN1, KRT14, KRT16, KRT222, KRT24, KRT27, KRT5, KRT7, KRT80, KRTCAP2, KRTDAP, KYNU, L1CAM, LAMA4, LAMC3, LAPTM4A, LAPTM5, LARP1B, LBH, LCA5L, LCN2, LCP1, LCTL, LDLRAD1, LDLRAD4, LENG1, LEPR, LGALS9, LGI1, LGMN, LGR5, LHB, LIFR, LILRA6, LIMD2, LIMK1, LIPA, LIPG, LIPI, LMF1, LMNTD1, LMTK3, LOXL4, LRCOL1, LRGUK, LRP1B, LRRC10B, LRRC23, LRRC25, LRRC32, LRRC34, LRRC36, LRRC43, LRRC46, LRRC56, LRRC7, LRRC71, LRRIQ1, LSM7, LSP1, LST1, LTV1, LY75, LY96, LYL1, LYPD5, LYPD6, LYPD6B, LYPLA2, LYVE1, LYZ, LZTS1, MAK, MAL2, MAOB, MAP1LC3A, MAP2K7, MAP3K11, MAP3K19, MAP7, MAP7D2, MAP9, MAPK15, MAPK3, MAST1, MATN4, MBD6, MBNL3, MC4R, MCIDAS, MCOLN2, MCRIP1, MDK, MEAK7, MED25, MEF2B, MEGF10, MEIOB, MELTF, MEX3A, MFAP2, MFAP5, MFSD12, MFSD2A, MFSD6L, MGARP, MGMT, MIA2, MILR1, MINPP1, MKNK2, MLF1, MLIP, MME, MMP1, MMP11, MMP13, MMP14, MMP7, MMP9, MMRN1, MOCOS, MORN2, MORN5, MOXD1, MPEG1, MREG, MRGPRF, MRO, MRPL30, MRPL52, MRPL54, MRPS17, MRPS25, MS4A7, MSC, MSMO1, MSR1, MT-ATP8, MT-CO2, MT-CO3, MT-ND3, MT-ND4L, MT1A, MTMR7, MUC1, MUC12, MUC13, MUC3A, MUC4, MUC6, MUSK, MUSTN1, MXRA8, MYB, MYBPC1, MYBPC2, MYH14, MYL10, MYLK3, MYO1F, MYO1G, MYO5B, MYO5C, MYO7A, NAAA, NAALAD2, NAALADL2, NABP2, NAGPA, NAIP, NAPSA, NBL1, NCF1, NCF2, NCF4, NCKAP1, NCKAP1L, NCKAP5L, NCS1, NDRG2, NDUFA13, NDUFA3, NDUFA7, NDUFB7, NEBL, NEFH, NEFM, NEGR1, NEIL3, NEK5, NELFB, NELL1, NETO1, NETO2, NEURL2, NFAM1, NFASC, NFAT5, NFE2L3, NFKBIL1, NGF, NIBAN2, NIP7, NIPSNAP3A, NKAPL, NKG7, NKRF, NLRP1, NLRP3, NME5, NME9, NMUR2, NOLC1, NOP56, NOP58, NOS1AP, NOSIP, NOTCH3, NPAS1, NPAS4, NPL, NPNT, NPVF, NPY1R, NPY5R, NR4A3, NR5A2, NRDE2, NREP, NRIP2, NRK, NRN1, NRROS, NRSN2, NSUN7, NT5E, NTNG1, NTRK1, NTS, NUAK2, NUDT1, NUDT16, NUDT2, NUP205, NUP210, NUPR1, NWD1, NXNL2, NXPE2, NXPH3, NYAP1, NYAP2, OCLN, ODAD3, ODAD4, ODAM, ODC1, OLFM2, ORAI1, ORMDL3, OSGIN1, OTUD7A, OVGP1, OXTR, P2RX2, PACRG, PACS1, PADI2, PAGR1, PAK5, PAM16, PAMR1, PAOX, PAPPA, PARP10, PARVB, PCDH19, PCDH20, PCDH9, PCLO, PCNX2, PCP4, PCP4L1, PCSK1N, PDE6C, PDK3, PDZD9, PEDS1, PELP1, PERP, PET100, PEX11G, PEX14, PFDN5, PFKFB3, PHACTR1, PHEX, PHF1, PHOX2A, PHYHD1, PI15, PI16, PIAS4, PIGR, PIH1D2, PIK3C2G, PIK3IP1, PIK3R5, PILRA, PIN1, PIN4, PIR, PJVK, PKD1L3, PKHD1, PKHD1L1, PKIA, PKIB, PKN3, PKP1, PLA2G10, PLA2G12B, PLA2G15, PLA2G4A, PLA2R1, PLAUR, PLBD2, PLCB2, PLCH1, PLCXD3, PLD3, PLD4, PLD5, PLEK2, PLEKHB1, PLEKHD1, PLEKHG7, PLEKHS1, PLIN4, PLP1, PLS1, PLTP, PLXDC1, PLXNA4, PLXNB3, PLXNC1, PMF1, PNCK, PNMT, PNOC, PNPLA2, PODXL2, POF1B, POLD4, POLR1B, POLR2I, POMC, PON3, POP1, POPDC1, POPDC2, POPDC3, POU2F2, PPA1, PPARGC1A, PPDPF, PPEF2, PPFIA4, PPIL6, PPM1F, PPM1H, PPP1R37, PPP1R9B, PPP2R2B, PPP2R2C, PPP4R4, PRAM1, PRF1, PRG4, PRIMA1, PRKAA2, PRLH, PRMT5, PRND, PROM2, PRR3, PRR5L, PRRG4, PRRT2, PRSS23, PRSS36, PRSS56, PRUNE2, PSAP, PSD, PSD2, PSENEN, PSPH, PSTPIP2, PTAFR, PTCHD1, PTGER3, PTGS2, PTOV1, PTPN14, PTPN20, PTPN3, PTPN5, PTPRCAP, PTPRH, PTPRT, PTPRZ1, PTRHD1, PTX3, PUM3, PURA, PVALB, PYCARD, PYGM, QSOX1, RAB11B, RAB13, RAB15, RAB1B, RAB20, RAB38, RAB39A, RAB3IP, RAB42, RAB8A, RALGAPA2, RAMP1, RANBP3L, RARRES1, RASAL1, RASAL3, RASD1, RASEF, RASGEF1A, RASGRF2, RASGRP1, RASGRP4, RASL12, RASSF4, RASSF6, RASSF9, RBBP7, RBBP8, RCVRN, RDH10, RECQL5, REEP1, RELL2, RELN, REPS2, RETN, RFTN1, RFX2, RGMA, RGS12, RGS18, RGS20, RGS22, RGS5, RGSL1, RHBDD3, RHCG, RHO, RHOG, RHPN2, RIBC1, RIBC2, RIN3, RIOK1, RIPK4, RNASEK, RNASET2, RNF128, RNF175, RNF213, ROMO1, ROPN1L, RP1, RPGR, RPL11, RPL12, RPL13A, RPL18, RPL18A, RPL23, RPL23A, RPL26, RPL27, RPL28, RPL29, RPL30, RPL31, RPL35, RPL36, RPL36A, RPL37, RPL37A, RPL38, RPL39, RPLP1, RPLP2, RPS10, RPS13, RPS14, RPS15, RPS15A, RPS18, RPS19, RPS20, RPS21, RPS23, RPS25, RPS26, RPS27, RPS28, RPS29, RPS6KA1, RPS9, RRS1, RSPH1, RSPH4A, RSPH6A, RSPO1, RXFP1, RXRG, RYR3, S100A1, S100A12, S100A5, S100A8, S100B, SACK1B, SAMD14, SAMD15, SAMD8, SAMSN1, SASH3, SAXO1, SAXO4, SBSN, SBSPON, SC5D, SCAMP5, SCAND1, SCARA3, SCARA5, SCEL, SCG3, SCGN, SCIN, SCN2B, SCN3B, SCPEP1, SDK1, SDR16C5, SDSL, SEL1L3, SELP, SELPLG, SEMA3C, SEMA3D, SEMA3E, SEMA4C, SEMA6C, SERF1A, SERF2, SERINC2, SERPINB10, SERPINB2, SERPINE1, SERPINF1, SERPINF2, SERPINI2, SETD6, SF3A2, SFRP5, SGMS2, SGPL1, SGSH, SGSM1, SH2D1B, SH2D5, SH3BGRL3, SH3BP5, SH3GL2, SH3TC1, SHANK2, SHCBP1L, SHH, SHISAL2A, SIGLEC10, SIGLEC15, SIPA1, SIRT6, SIT1, SIX2, SKAP1, SKIDA1, SLAMF6, SLAMF7, SLC11A1, SLC12A9, SLC13A5, SLC15A3, SLC1A4, SLC1A6, SLC1A7, SLC20A1, SLC22A16, SLC25A10, SLC25A5, SLC26A3, SLC26A8, SLC28A3, SLC29A3, SLC2A1, SLC2A5, SLC2A9, SLC30A2, SLC32A1, SLC34A2, SLC35F1, SLC37A2, SLC38A3, SLC38A7, SLC39A5, SLC39A8, SLC43A2, SLC43A3, SLC44A2, SLC44A4, SLC45A2, SLC46A2, SLC49A3, SLC4A4, SLC5A1, SLC5A10, SLC6A14, SLC6A6, SLC7A2, SLC7A6, SLC7A7, SLC9A9, SLC9B2, SLCO4A1, SLCO5A1, SLIRP, SLITRK3, SLITRK4, SLX9, SMAD6, SMOC2, SNAP91, SNCG, SNIP1, SNRNP35, SNRPD2, SNTN, SNX12, SNX20, SNX8, SOD3, SORBS1, SORCS1, SORCS3, SOSTDC1, SOWAHA, SOX11, SOX4, SPAG17, SPAG6, SPAG8, SPATA17, SPATA18, SPDEF, SPEF2, SPHK1, SPHK2, SPI1, SPINT1, SPMIP8, SPN, SPNS1, SPOCK1, SPON2, SPOPL, SPTBN2, SQLE, SREK1IP1, SRL, SRM, SRPK3, SRR, SRRM4, SRSF12, SSBP3, SSBP4, SSR4, ST6GALNAC5, STAC, STAC2, STAR, STC2, STEAP4, STIP1, STK33, STMN2, STOML1, STOX1, STRIP2, STX2, STXBP6, SUCNR1, SULT1B1, SULT1E1, SUN2, SUSD4, SV2B, SV2C, SVBP, SVEP1, SYBU, SYCP1, SYCP3, SYDE2, SYK, SYN1, SYNC, SYNDIG1, SYNM, SYT1, SYT13, SYT8, TAB1, TACR1, TAF15, TAF1C, TAF3, TAF4B, TAMALIN, TAT, TAX1BP3, TBATA, TBC1D13, TBC1D17, TBKBP1, TBX2, TBX6, TBXAS1, TC2N, TCF23, TCF4, TDRD6, TDRKH, TEK, TEKTL1, TELO2, TEN1, TENM3, TENT5B, TES, TEX26, TEX28, TFAP4, TFCP2L1, TFEC, TFF2, TFF3, TFPT, TGM1, TGM3, TH, THAP12, THBS3, THEMIS2, THSD7B, THTPA, TIMM17A, TIMM17B, TIPE2, TJP2, TKTL1, TLL1, TLR7, TLR8, TM4SF4, TMA7, TMC1, TMC5, TMED6, TMEM125, TMEM132B, TMEM140, TMEM144, TMEM145, TMEM150B, TMEM163, TMEM171, TMEM18, TMEM184A, TMEM190, TMEM200A, TMEM205, TMEM212, TMEM242, TMEM37, TMEM52, TMEM80, TMEM9, TMSB10, TMUB1, TNC, TNFAIP6, TNFRSF1B, TNFSF4, TNFSF8, TNNI2, TNNT1, TNRC18, TNXB, TOGARAM2, TOM1, TOMM7, TOX, TOX2, TP73, TPD52L1, TPGS1, TPP1, TRAP1, TRAPPC5, TRDN, TREM1, TREM2, TREX1, TRH, TRIL, TRMU, TRPM2, TRPM6, TRPM8, TRPV2, TSHZ3, TSLIG3B, TSNAXIP1, TSPAN1, TSPAN15, TSPAN19, TSPAN2, TSPAN32, TSPAN33, TSPAN5, TSR1, TTC12, TTC16, TTC21A, TTC23L, TTC29, TTC34, TTC39A, TTC9, TTLL9, TTPA, TUBA4A, TUBB4B, TUBB6, TWF2, TYROBP, UBA2, UBE2L6, UBE2U, UBL5, UBXN10, UCHL5, UCP2, UGT1A9, UGT8, ULK4, UNC13C, UNC93B1, UNK, UPK3BL1, UQCC2, UQCC5, URM1, UTP18, UTP20, UXS1, VAMP1, VAMP5, VAMP8, VASH1, VAT1, VEGFB, VEGFD, VEPH1, VGF, VGLL4, VIPR1, VMP1, VNN1, VPS37B, VPS37C, VPS37D, VSIG4, VSIG8, VSTM1, VWA2, VWA3A, VWA3B, VWA5B1, VWA7, VWCE, WAS, WBP2, WDFY1, WDFY4, WDR12, WDR49, WDR72, WDR81, WDR93, WFDC2, WFIKKN2, WIF1, WIPF1, WNT16, WNT2, WNT2B, XIRP1, XK, XPNPEP2, YIPF2, YPEL2, YPEL3, YPEL4, YWHAQ, ZBBX, ZBP1, ZBTB12, ZBTB20, ZBTB22, ZBTB35, ZBTB45, ZBTB7B, ZC3H4, ZCCHC24, ZFAND3, ZFP36L1, ZMAT5, ZMYND10, ZMYND15, ZNF185, ZNF219, ZNF282, ZNF296, ZNF385A, ZNF395, ZNF428, ZNF446, ZNF483, ZNF575, ZNF583, ZNF646, ZNF683, ZNF70, ZNF764, ZNF768, ZNF787, ZNF865, ZNHIT1, ZP2, ZSWIM2
